Paper: PMC3534602
Source: Rummagene, which extracts columns of genes from supplementary tables. Genes are given as human symbols even where the study used another organism, and not in the table's order.

Column: 1471-2164-13-618-S1.xlsx-formatted-Unnamed_2
Caption: positive controls carrying deafness-causing mutations verified by Sanger sequencing or negative controls (Additional file **1**)  Additional file 1Table S1. Positive Control Mutations  Click here for file
Genes (13): ACTG1, CDH23, COCH, EYA4, GJB2, KCNQ4, MYO6, MYO7A, STRC, TECTA, TMC1, USH1C, WFS1

Column: 1471-2164-13-618-S1.xlsx-formatted-Unnamed_15
Genes (11): ACTG1, CDH23, COCH, EYA4, GJB2, KCNQ4, MYO6, MYO7A, STRC, USH1C, WFS1
